Paper: PMC10199044
Source: Rummagene, which extracts columns of genes from supplementary tables. Genes are given as human symbols even where the study used another organism, and not in the table's order.

Column: 41392_2023_Article_1462.nxml--Targets
Caption: evaluating the therapeutic effects of drugs with different targets in combination with RT (Table **2**)  Representative trials using combination of radiotherapy and immunotherapyPD-L1/B7-1TLR4TLR7/8TLR9TLR3LAG3ATMATRIDOPI3KPI3KαTGF-βPD-L1/ TGF-β RIITNFCD40MEKBRAF/ MEKGM-CSFGM-CSF, IL-2G-CSFVEGFCTLA4PD-1PD-L1
Genes (13): VEGFA, CTLA4, TLR9, TNF, LAG3, ATM, TLR3, IDO1, MAP2K7, CD274, ATR, TLR4, CD40
